Paper: PMC7935852
Gene lists read by software from the paper's tables and supplementary files (Rummagene). Names were converted to human gene symbols, whatever the organism studied; row order is not kept.

Column: 41598_2021_82003_MOESM2_ESM.xlsx-Suppl_TableS1-Unnamed_10
Caption: GWA studies11,12,14,17,18 for lean body mass were not significant in our sample (Supplementary Table **S1**)  Supplementary Information 2
Genes (22): SP3, PKIB, FTO, CCDC33, HMCN1, GLYAT, ARHGAP12, TRHR, CALCR, VCAN, KLF12, CTNNA3, DPP6, AKR1B1, TXN, ADAMTSL3, PRDM16, RHOC, ERC1, MOV10, FRK, HSD17B11

Column: 41598_2021_82003_MOESM2_ESM.xlsx-Suppl_TableS4-Unnamed_11
Caption: GWA studies11,12,14,17,18 for lean body mass were not significant in our sample (Supplementary Table **S1**)  Supplementary Information 2
Genes (6): RBM43, ARL5A, RIF1, TNFAIP6, NEB, NMI

Column: 41598_2021_82003_MOESM2_ESM.xlsx-Suppl_TableS5-Unnamed_8
Caption: GWA studies11,12,14,17,18 for lean body mass were not significant in our sample (Supplementary Table **S1**)  Supplementary Information 2
Genes (12): RND3, ARL5A, LYPD6B, LYPD6, NMI, RBM43, RIF1, CACNB4, RPRM, NEB, MMADHC, STAM2

Column: 41598_2021_Article_82003.nxml--Gene
Caption: We performed a gene-based association analysis using all SNPs in the GWAS. Table **3**  Genes associated with the SMI by gene-based association analysis using MAGMATNFSF9CT62RIC8BRFX4RAB7ADRD4RP11-144F15.1NEBEDEM3OR9G4
Genes (8): NEB, RAB7A, OR9G4, DRD4, EDEM3, TNFSF9, RIC8B, RFX4
